Paper: PMC4874577
Gene lists read by software from the paper's tables and supplementary files (Rummagene). Names were converted to human gene symbols, whatever the organism studied; row order is not kept.

Column: pone.0156103.s005.docx-0-Gene
Caption: were grouped in 61 intergenic clusters. The clusters with LD score≥5 are listed in **S3 Table**  SNP composition of the 54 genic and intergenic clusters with LD score ≥ 5 in the PSP GWAS discovery phase.The SNPs in each cluster are sorted by genomic position and the markers highlighted in bold were selected to represent their cluster in the technical validation stage (clusters 28, 30, 31 and 41 were not tested in the technical validation as primers for Sequenom genotyping could not be designed for any of the SNPs belonging to these clusters).(DOCX)  Click here for additional data file
Genes (30): ARHGAP24, CDH13, CDKAL1, CNTLN, CNTNAP2, CPED1, CSMD1, DCC, DLG2, EPHB1, FPGT-TNNI3K, FRMD4A, JHY, LUZP2, MACROD2, MAGI2, NPAS3, OR8U8, PALM2AKAP2, PCDH15, PDE1C, PLPPR1, PTPRD, PTPRM, RBFOX1, SLC6A1, SYN3, TLL2, TMEM132D, ZFAT

Column: pone.0156103.s004.docx-0-Gene
Caption: in dot density occurs at 12%, with only 135 SNPs with |RASdiff|≥12% (listed in **S2 Table**)  SNPs with |RASdiff|>12% in the PSP GWAS discovery phase.The SNPs are sorted by decreasing |RASdiff|, then by chromosomal position, and the top 48 markers highlighted in bold were selected for the technical validation stage. (DOCX)  Click here for additional data file
Genes (45): ADARB2, ARHGAP24, ARID1B, CCK, CDKAL1, CEP104, CPED1, DLG2, DNAH3, DOK6, EPHB1, EXOC4, FRMD4A, GHR, GPR158, HHAT, HIVEP1, IMMP2L, INPP4B, IQGAP2, KCNJ6, KIF3A, LEKR1, LUZP2, LYPLA1, MAGI2, MAN1A2, MDFI, NCK2, NHLRC2, NPNT, OR8U8, PALM2AKAP2, PARVG, PDE4D, PRKD1, RTN1, SGMS1, SH3GL3, SLC25A38, TACC1, TNFSF10, ZFAT, ZFPM2, ZNF407

Column: pone.0156103.s006.docx-0-Gene
Caption: errors. The 100 SNPs with lower P-values according to this test are listed in **S4 Table**  Top 100 SNPs in the PSP GWAS discovery phase according to the combined Z-test.The markers are sorted by increasing P-value and the top 49 SNPs highlighted in bold were selected for technical validation through this approach.(DOCX)  Click here for additional data file
Genes (34): ADARB2, AKR1E2, ARID1B, CCK, CDKAL1, CEP104, DLG2, DNAH3, DOK6, EPHB1, EXOC4, FRMD4A, HIVEP1, IMMP2L, IQGAP2, LEKR1, LUZP2, LYPLA1, MAN1A2, NPAS3, OR8U8, PALM2AKAP2, PARVG, PLEKHH1, PRKD1, SGMS1, SH3GL3, SKAP1, SLIT3, TACC1, TNFSF10, TP63, ZFAT, ZNF407

Column: pone.0156103.s007.docx-0-Gene
Caption: mentioned approaches were selected for technical validation by individual genotyping in the discovery dataset. **S5 Table**  101 SNPs from the GWAS discovery phase prioritized for technical validation using three approaches (|RASdiff|, cluster method and combined Z-test).The SNPs selected by the |RASdiff| method are listed first (48 SNPs), followed by those selected through the cluster method (total of 54 SNPs, 9 of which have already been selected by the |RASdiff| strategy) and finally the combined Z-test (total of 49 SNPs, 37 of which have already been selected by the previous two methods). For each SNP, the |RASdiff|, LD score/Cluster ID and P-value for a given SNP are only indicated if the SNP passed the selection threshold in the respective method.(DOCX)  Click here for additional data file
Genes (43): ADARB2, AKR1E2, ARHGAP24, ARID1B, CCK, CDH13, CDKAL1, CNTLN, CNTNAP2, CPED1, CSMD1, DLG2, DNAH3, EPHB1, EXOC4, FPGT-TNNI3K, FRMD4A, IMMP2L, IQGAP2, LEKR1, LUZP2, LYPLA1, MACROD2, MAGI2, NPAS3, OR8U8, PALM2AKAP2, PARVG, PCDH15, PDE1C, PLPPR1, PRKD1, PTPRD, RBFOX1, SH3GL3, SLC6A1, SYN3, TACC1, TLL2, TMEM132D, TNFSF10, ZFAT, ZNF407

Column: pone.0156103.s008.docx-0-Gene
Caption: technically validated since they were associated with PSP at the conventional P-value of 5.00E-02 (**S6 Table**)  Association results of the PSP GWAS technical validation phase.The 94 SNPs are ranked in increasing order of P-value and nominally significant associations are highlighted in bold.(DOCX)  Click here for additional data file
Genes (37): ADARB2, ARHGAP24, ARID1B, CCK, CDH13, CDKAL1, CPED1, CSMD1, DLG2, DNAH3, EPHB1, FRMD4A, IMMP2L, IQGAP2, LEKR1, LUZP2, MACROD2, MAGI2, NPAS3, OR8U8, PALM2AKAP2, PARVG, PCDH15, PDE1C, PRKD1, PTPRD, RBFOX1, SH3GL3, SLC6A1, SYN3, TACC1, TLL2, TMEM132D, TNFSF10, TNNI3K, ZFAT, ZNF407
